Paper: PMC12219921
Gene lists read by software from the paper's tables and supplementary files (Rummagene). Names were converted to human gene symbols, whatever the organism studied; row order is not kept.

Column: 12887_2025_Article_5773.nxml-Table_5-Gene
Genes (13): SLC3A1 APRT ALPL SLC7A9 SLC34A3 MMACHC AGXT SLC12A1 SARS2 XDH NDUFAF6 LMBRD1 SLC26A1
